Gene lists read by software from the paper's tables and supplementary files (Rummagene). Names were converted to human gene symbols, whatever the organism studied; row order is not kept.

Genes (47): CHI3L2, RHCG, COCH, TAFA3, FZD9, VXN, FOSL1, MAGEB4, KRT6A, RASAL1, KRT16, PSAT1, ABCA13, RGR, CHI3L1, GJB3, CYP27C1, PPP1R14C, KRT83, GFRA3, KRT6C, BCL11A, MMP7, PNMA3, FOXC1, CCL18, LCN2, VGLL1, CHODL, ART3, CHST4, KRT23, AMY1A, SHC4, PADI2, MAP7D2, UGT8, WNT6, MELTF, LEMD1, PHGDH, S100A2, BPI, OPRK1, CHRM3, COL11A2, SRSF12
Column: CTM2-12-e725-s007.docx-0-Name
Caption: and PSAT1, 26 have already been reported to play important roles in TNBC (Table **S1**)  Tables S1‐S6  Click here for additional data file

Paper: PMC8797469
